Paper: PMC7541153
Source: Rummagene, which extracts columns of genes from supplementary tables. Genes are given as human symbols even where the study used another organism, and not in the table's order.

Column: CAM4-9-6972-s007.xlsx-Sheet1-Gene_list
Caption: list of used TCGA datasets were shown in the heatmap of each adenocarcinoma (Figure **S1**)  Table S1  Click here for additional data file
Genes (99): ACAN, ACSL6, ADAMTS18, ADH1B, ADRA1A, AKR1B10, ALB, ASPA, ASPHD1, ATP6V0D2, BCHE, CA10, CA4, CAMK2A, CASQ2, CCDC78, CEND1, CHST4, COL9A1, COMP, CRYAB, CSAG1, CST2, CST4, CYP2W1, DPP6, EN2, EPHA6, FOXD1, FXYD1, GJB4, GPM6A, HBB, HJURP, HMGCLL1, HOXC6, HSPB3, HSPB6, HSPB8, IQGAP3, KIF14, KIF18B, KIF20A, KIF26B, KRT20, KRT23, KRT4, LGALS7, LGALS7B, LMOD1, LYVE1, MAGEA12, MAGEA2, MAGEA3, MAGEA6, MYBL2, NEB, NECAB1, NEFL, NEFM, OTX1, P2RX2, PAEP, PCP4, PHGR1, PI16, PLAC9, PLK1, PNCK, PRAME, PYGM, RXRG, SBSPON, SCGB2A1, SCUBE1, SFRP5, SGCG, SH3GL3, SIX2, SKA3, SLC18A3, SLC28A3, SLC8A2, SLCO1B3, SLITRK2, SMPX, TBX4, TERT, TNFSF11, TPTE, TPX2, TRIM72, TROAP, TSACC, UBE2C, VEGFD, WIF1, ZIC2, ZIC5
